Paper: PMC3717803
Gene lists read by software from the paper's tables and supplementary files (Rummagene). Names were converted to human gene symbols, whatever the organism studied; row order is not kept.

Column: oncotarget-03-1428-s002.xlsx-Table_S1-Unnamed_4
Caption: of these SNPs, their NCBI37/hg19 positions, and the nAChR genes that they tag, see **TableS1**
Genes (9): CHRNB2 CHRNA2 CHRNA9 CHRNA4 CHRNA10 CHRNB1 CHRNE CHRNA7 CHRNA1
